Paper: PMC3580123
Source: Rummagene, which extracts columns of genes from supplementary tables. Genes are given as human symbols even where the study used another organism, and not in the table's order.

Column: v1.xml-Table_2-Mediator_pg_ml; v1.xml-Table_3-ImmuneMediator
Genes (14): IL6 CCL2 IL13 IL9 C5 IL7 IL2 IL17A IL10 CXCL10 IL15 IL5 VEGFA IL4
